Source: Rummagene, which extracts columns of genes from supplementary tables. Genes are given as human symbols even where the study used another organism, and not in the table's order.

Genes (422): FGF11 CD2 ACTR3B GNAI3 PHYHIPL CASP6 RRP1B FUCA1 PCSK1 PUS7 CPT2 GSTM2 FN1 MAGEA1 CAV1 DACT3 SLCO4C1 LGR5 UVRAG ACSL5 BNIP3L MPHOSPH6 PABPC1L ACTA2 AGPAT1 DENND6B S100A14 ZBTB34 PSMD3 KIF26B IZUMO2 RASGRP2 TNS1 STMN1 CXCL1 GLP2R NHP2 DNAJB9 CUBN LIPG PLCG2 MFN2 UGT2A3 GPD1L HDLBP RPL3L SKAP1 MMP9 GPX2 WNT5A ACADL SNCB FSCN1 INSIG2 IL27 CAPN2 ALDOB DUOX1 UCN IL23A ALKBH5 LAMA2 NR3C2 ALPP CD55 KRT6A MCM4 TDRD6 TAGLN DAPK1 POSTN TUBA1C VIM BEX4 MEST DST PHF20L1 PTH1R CLEC16A RHNO1 TRAF3 INHBB SEPHS1 IGFBP3 IL1A PEA15 TACSTD2 MBTD1 BID NUP62 CXCL3 GAS6 DTX3L RBP1 ENO3 CSGALNACT2 NOX4 AMACR SPOCK1 MINPP1 MAGEE1 LPGAT1 CR2 RNASE7 SLC2A3 SPIB BCAT1 NOVA1 SFRP4 FASLG LAYN RPN2 DAPK2 GPD1 CTSD DACT1 DKK3 LPCAT1 ASB2 POU4F1 GJA1 ZC3HAV1L ATG5 SGPP2 SHOC2 METTL2B TERT ATG4B NFE2L3 CXCL2 CAPRIN2 VGF CRLF1 CISH MMP12 AOC2 ORM1 ADA FLNA MMP1 GDF15 MID1 ENPP2 MTMR7 LIMK1 DNAJB1 VAMP7 SDCBP DLC1 AKR1C4 PLIN4 NFATC1 CD19 ITGA5 PMCH EEF1A2 EPHB3 FTCD PTGDR PTGDS KCNE4 GNPDA1 ATG13 ZBTB44 FASN PABPC3 MIPEP PTPN14 BMP4 IL1R2 FBP1 PLA2G4D HDC DDX52 PSME1 ULBP2 GSPT1 CASP1 SCD OAS1 SCG2 CRP BCCIP LCA5 ADCY5 STC2 CBLN2 IGF2BP3 IRF1 SPHK1 PLOD3 RNF113A PKM OGDHL SRD5A3 HAMP LRP2 DENND5B CDH6 GABRA4 MAP4K4 C5AR1 CDK1 CPT1C SOWAHA CCL22 LRRC8A ORAI3 CYP2D6 TNFAIP8 DKK1 DDIT4 CXCL5 NPR2 GRSF1 SCGB2A1 MAT1A TERF2IP LAMP5 SLC4A2 GZMB SLIT2 NLGN3 PRPH NAT2 HES6 ZC3H12C NAF1 RBCK1 NRG1 TIMP1 TP53 RPS6KB1 PRELID2 NCOA7 TMCO6 PTRH2 CXCL8 LIF HEYL CYP24A1 FGF19 TGFB1 CDC25A FDFT1 SIX4 PNLDC1 POMT1 PLAU CCL20 LUZP4 CDKN2A ITGA3 PCOLCE2 RHOC PLOD2 CELF4 PPARGC1A KIF15 FGF18 COL1A2 PMM2 MVD SERPINE1 TCL1A CDS1 IL15 CCNG1 SIRT1 PSPC1 UCN3 GPC1 SERPINA1 AGMAT MRPS18C GSTM5 HSPB1 DOCK2 POLE TDRD7 MTUS1 PROK1 BLMH NPR3 LRRFIP2 THBS2 LYN XDH SPP1 ACOT8 MAPKAPK3 LRTM1 JDP2 ANKRD16 PPP1R15A LRRC59 PNPLA4 EFEMP1 ACOX1 HOXC6 PEX3 TM4SF1 ABCA1 TP63 SLC4A4 SPAG4 IL20RB FSTL1 LCN1 APC TFAP2C WWTR1 PLCE1 CMPK2 CCNE1 PTGES3 EPHB2 ACVR2A MPC1 ABCD4 GJB6 CLCA1 CS HMGCS2 TUBB2B GSR NT5E CD22 PEX14 SFRP1 VEGFA FLOT1 PODXL GPR15 JAG2 LAMC2 ACOX2 THBS1 CCL19 ATG16L2 S100A10 S100A4 AOC1 ACSL1 NOS2 PIK3CA PLP1 HCRTR1 ULK1 IGFBP2 COL3A1 CLU BRCA1 S100A2 CYB5R3 CDC20 EIF4A2 ALCAM MSLN PGM2 FKBP1B DPP7 ZFPM2 ECM1 DGKB GAST FCER2 EREG DPYSL3 PDE6B STC1 FLT3 GCNT2 ITGB1 ACAA2 IL7 ENOPH1 TNFRSF19 HS2ST1 PAFAH1B3 AXIN2 CCL28 GPRC5B CD36 CCAR2 KLK10 LEF1 LEMD1 ALOX12B RPP14 BATF DRD4 DCBLD2 GPX3 PTRH1 VIP CAPN10 GLDN LEP YTHDC2 TG YWHAB ELL BMP5 ULK3 BCL6 CXCL12 NOX1 CPA3 GADD45B RPS25 HSP90B1 AK2 SFRP2 ENDOU ZNF426 P4HA1 MDM2 AGAP2 HAX1 PDE1B FAM117B
Column: 12885_2025_13437_MOESM4_ESM.xlsx-Sheet1-Gene_name; 12885_2025_13437_MOESM4_ESM.xlsx-Sheet1-Ensemble

Paper: PMC11724613
